Paper: PMC4334299
Source: Rummagene, which extracts columns of genes from supplementary tables. Genes are given as human symbols even where the study used another organism, and not in the table's order.

Column: pr500908n_si_001.xlsx-Sheet1-OriginalSymbol
Caption: pr500908n_si_001.xlsx
Genes (731): AATF, ABCG2, ABT1, ACKR5, ACSBG1, ACSBG2, ACVR1B, ACVR1C, ADAM2, ADORA3, AFP, AGK, AGTRAP, AK1, AK2, AKAP10, AKR1A1, AKR1B1, AKR1C4, AKR7A2, ALDH1A1, AOAH, AP2A2, AP3S1, APEX1, API5, APLP1, APOA1, APOC2, AQP2, ARAF, ARMCX3, ASCL1, ASGR1, ASS1, ATG4C, ATOH1, ATP5F1A, ATP5PF, ATR, ATXN10, AURKC, BAAT, BABAM2, BAD, BAG3, BAMBI, BCKDHB, BCL11A, BCL2, BCL6B, BDNF, BEND2, BID, BIRC5, BMI1, BMPR2, BPIFB2, BRAF, BRD3, BUB1B, C4BPA, CAMK1, CAMK1G, CAMK4, CAMKV, CANX, CAPZA1, CASQ1, CAVIN2, CBFA2T2, CBX7, CCDC120, CCDC22, CCIN, CCKBR, CCL22, CCN1, CCND1, CCNI, CD151, CD1A, CD7, CD70, CD8A, CDC42, CDC45, CDH13, CDIPT, CDK14, CDK16, CDK2, CDK2AP2, CDK5, CDK7, CDK9, CDKN1A, CDKN1B, CDSN, CETN2, CETN3, CGREF1, CHD4, CHEK2, CHKB, CHMP2A, CHMP5, CHRNA3, CHST8, CILK1, CLDN10, CLDN14, CLDN7, CLDND2, CLEC3B, CLGN, CLK2, CLOCK, CMKLR2, CNMD, COASY, COMMD9, COPS2, CORO1A, COX6A2, COX6B1, CPQ, CRADD, CREB3L2, CRIP2, CSF1R, CSK, CSNK1A1L, CSNK1D, CSNK1E, CTBP1, CTSC, CTSG, CXCR4, CYBA, CYC1, CYP20A1, DAG1, DAPK2, DAZAP1, DCAF7, DCK, DCTN3, DCTN4, DDR1, DDX39A, DENND1B, DENND4A, DES, DFFA, DGUOK, DHFR, DIMT1, DIRAS1, DMWD, DNAJB5, DNASE1, DPH1, DR1, DRG1, DTYMK, DUSP22, DYRK1B, DYRK3, EBP, EDF1, EDN2, EED, EEF2K, EGR2, EIF1B, EIF2S3, EIF4E, ELF4, ENSA, EPB41L1, EPCAM, EPHA10, EPHA2, EPHA4, EPHB2, EPHX1, ERBB4, EREG, ERG, ERI2, ERN1, ESD, ETV6, EZH2, FADS3, FAIM, FAM76B, FASLG, FBXL5, FBXW11, FBXW2, FCER1A, FCN1, FES, FEV, FEZ1, FFAR3, FGFR1, FHIT, FKBP3, FOLR1, FOS, FOSB, FOXS1, FSCN1, FUS, FXYD7, FYN, GABBR1, GABRA3, GABRB1, GABRG1, GAD1, GALE, GALK1, GALNT4, GALNT6, GANAB, GAPDHS, GATAD2B, GCK, GDF2, GEM, GJB2, GK2, GLA, GLYCTK, GMEB1, GNAI1, GNAI3, GNG4, GP9, GPBAR1, GPC3, GPNMB, GPR141, GPR151, GPR155, GPR161, GPR162, GPR173, GPR18, GPR21, GPR25, GPR63, GPSM2, GPX2, GRHL3, GRPEL1, GSK3A, GTF2E2, GTF2H5, GTPBP3, H2AC17, H2AC20, H2AZ2, H2BC13, H3-3A, HABP2, HCAR1, HCAR3, HDAC8, HEBP1, HES1, HEXIM1, HIBADH, HINFP, HIPK3, HLA-C, HLA-DQB1, HLTF, HMGA1, HMGB1, HMGCL, HMGN4, HMGN5, HMOX1, HNMT, HNRNPDL, HNRNPK, HOXA11, HOXB2, HOXB7, HPD, HSBP1, HSD17B4, HSF2BP, HSPA1L, HSPB1, HSPB8, HSPBP1, HTR1B, HTR3A, HTRA3, IBSP, ICMT, ID1, ID3, IFIT3, IFITM2, IFNA17, IFNA2, IFNGR2, IGF1, IKBKG, IKZF2, IL10RB, IL17RB, IL6R, IL7, IMPDH2, INS, IPMK, ITGAX, ITK, ITM2A, JAZF1, JUP, KAT7, KBTBD7, KCNA3, KCNE1, KCNE5, KCNIP2, KCNIP3, KCNJ8, KCNQ2, KEAP1, KIF2A, KIT, KLF12, KLF4, KLHL13, KLK3, KLRC1, KRT10, KRT15, KRT16, KRT17, KRT23, KRT7, L3MBTL1, LARGE2, LCN2, LCP1, LEF1, LENG1, LENG8, LIG4, LILRB5, LPL, LRFN5, LRRN2, LTF, LUZP1, LYN, LYZ, MAFF, MAGEA3, MAGEA8, MAGEB4, MAGEC2, MAP1LC3A, MAP2K6, MAP2K7, MAP3K7, MAPK10, MAPK13, MAPK3, MAPK7, MATR3, MBNL1, MBP, MCHR1, MCM9, MECOM, MED4, MEF2C, MELK, MGAT1, MID1, MIER3, MIF, MINK1, MKRN2, MKRN3, MLH1, MLKL, MLST8, MMD, MMP2, MMP23B, MORF4L1, MRPL57, MSRB2, MSTN, MT1M, MTHFD2, MTMR9, MUC7, MX2, MYOC, NAGK, NDOR1, NDP, NDRG1, NDST2, NDUFB4, NEDD9, NEK11, NEK2, NEK6, NEUROD2, NEUROD6, NFATC4, NFIC, NFYA, NGEF, NIT1, NIT2, NLK, NME2, NME4, NOA1, NOP53, NPAS4, NPEPL1, NPM1, NPR1, NPY1R, NR3C1, NR5A1, NRSN1, NSG1, NTRK3, NUAK2, NUDT4, OAS1, OPRL1, OR14K1, OR2D3, OR6F1, OR8G5, ORC3, OSBPL2, OVOL2, OXCT1, OXCT2, P2RY14, P2RY2, PACSIN1, PACSIN2, PAGE1, PAGE4, PAK6, PARP1, PASK, PAX3, PCDHB15, PCGF2, PCSK2, PCSK5, PDCD10, PDCD6IP, PDE1B, PDGFRB, PDIA6, PDK4, PEX11A, PEX19, PEX2, PFDN4, PFKFB1, PFKFB4, PHB1, PHF21A, PHKG2, PI4KA, PILRA, PIP4K2B, PIP5K1B, PIWIL2, PKM, PKMYT1, PKN2, PLA2G4D, PLAC9, PLEKHA1, PLEKHB2, PLEKHF2, PLK3, PLPP2, PLTP, PMCH, PMFBP1, PNKP, PNPLA4, PODN, POLI, POMC, POU4F3, POU6F1, PPME1, PPP2CA, PPP6C, PRDM4, PRKAA2, PRKACA, PRKACG, PRKCE, PRL, PRNP, PRPH, PSMC1, PSME2, PSME3IP1, PTAFR, PTGFR, PTGS1, PTPRA, PTS, PVR, PYGB, RAB11B, RAB11FIP5, RAB29, RABL2B, RAC3, RAD23B, RAD51, RAD51B, RARG, RARRES2, RBBP9, RBFOX2, RBKS, RBM8A, RELT, RFC1, RFC4, RFK, RFPL3, RGS17, RHOBTB1, RHPN2, RICTOR, RIMS3, RIN1, RND2, RNF113B, RNF13, RNF144A, RNF182, RPL13, RPLP0, RPS11, RPS12, RPS20, RPS29, RPS3A, RPS4Y1, RPS6KA5, RPS6KA6, RPSA, RTP1, RTRAF, RUFY3, RUNX1T1, RUVBL1, SCARB1, SCGB1A1, SCGB3A1, SCO1, SCYL3, SDF2, SEMA3C, SERPINA5, SERPINE1, SESN1, SESN2, SET, SF3B4, SGCG, SGK3, SH3BP5, SIGIRR, SIGLEC9, SIX4, SIX6, SLC16A5, SLC31A2, SLC35B2, SLC40A1, SLC6A1, SLCO4A1, SMARCAD1, SMCP, SNRPD1, SNRPD2, SNX11, SOX4, SPANXA2, SPATA22, SPDEF, SPHK1, SPOCK2, SPP1, SQOR, SRSF1, SRSF3, STAM2, STAR, STAT3, STK10, STK24, STMN4, STT3A, STX6, SUPT3H, SUPT5H, SYNGR1, SYNGR2, SYNGR3, TADA1, TARDBP, TASP1, TCEA1, TCEA2, TCEAL7, TCEAL8, TCF12, TCF7, TECR, TEX28, TEX44, TFDP1, TFDP3, TGFBR2, THY1, TJP2, TKTL1, TLK1, TMEM138, TMEM161B, TNFRSF11B, TNFSF10, TOB1, TOX2, TOX4, TP53, TP53I3, TP53TG3, TP63, TPM1, TRAK1, TRAPPC2, TRIM11, TRIM13, TRIM22, TRIM24, TRIM29, TRIM35, TRIM45, TRIM68, TRIM69, TRIM8, TSGA10, TSPAN14, TSSK2, TST, TTLL1, TUBA3C, TUBB2A, TUSC3, TWF1, TWIST1, TXN, TYK2, TYROBP, UBA3, UBE2B, UBE2U, UBP1, UCKL1, UGDH, ULK2, UNC119B, USO1, VAMP3, VDAC2, VEGFB, VKORC1, VSIG4, WDR45, WNT1, WWP1, ZBTB2, ZNF165, ZNF184, ZNF223, ZNF25, ZNF319, ZNF331, ZNF394, ZNF397, ZNF415, ZNF416, ZNF43, ZNF443, ZNF454, ZNF473, ZNF503, ZNF562, ZNF670, ZNF683, ZNF691, ZRANB2, ZSCAN12, ZSCAN18, ZSCAN26

Column: pr500908n_si_001.xlsx-Sheet1-Symbol
Caption: pr500908n_si_001.xlsx
Genes (731): AATF, ABCG2, ABT1, ACKR5, ACSBG1, ACSBG2, ACVR1B, ACVR1C, ADAM2, ADORA3, AFP, AGER, AGK, AGTRAP, AK1, AK2, AKAP10, AKR1A1, AKR1B1, AKR1C4, AKR7A2, ALDH1A1, AOAH, AP2A2, AP3S1, APEX1, API5, APLP1, APOA1, APOC2, AQP2, ARAF, ARMCX3, ASCL1, ASGR1, ASS1, ATG4C, ATOH1, ATP5F1A, ATP5PF, ATR, ATXN10, AURKC, BAAT, BABAM2, BAD, BAG3, BAMBI, BCKDHB, BCL11A, BCL2, BCL6B, BDNF, BID, BIRC5, BMI1, BMPR2, BPIFB2, BRAF, BRD3, BUB1B, C4BPA, CAMK1, CAMK1G, CAMK4, CAMKV, CANX, CAPZA1, CASQ1, CAVIN2, CBFA2T2, CBX7, CCDC120, CCDC22, CCIN, CCKBR, CCL22, CCN1, CCND1, CCNI, CD151, CD1A, CD7, CD70, CD8A, CDC42, CDC45, CDH13, CDIPT, CDK16, CDK2, CDK2AP2, CDK5, CDK7, CDK9, CDKN1A, CDKN1B, CDSN, CETN2, CETN3, CGREF1, CHD4, CHEK2, CHKB, CHMP2A, CHMP5, CHRNA3, CHST8, CILK1, CLDN10, CLDN14, CLDN7, CLDND2, CLEC3B, CLGN, CLK2, CLOCK, CMKLR2, CNMD, COASY, COMMD9, COPS2, CORO1A, COX6A2, COX6B1, CPQ, CRADD, CREB3L2, CRIP2, CSF1R, CSK, CSNK1A1L, CSNK1D, CSNK1E, CTBP1, CTSC, CTSG, CXCR4, CYBA, CYC1, CYP20A1, DAG1, DAPK2, DAZAP1, DCAF7, DCK, DCTN3, DCTN4, DDR1, DDX39A, DENND1B, DENND4A, DES, DFFA, DGUOK, DHFR, DIRAS1, DMWD, DNAJB5, DNASE1, DPH1, DR1, DRG1, DTYMK, DUSP22, DYRK1B, DYRK3, EBP, EDF1, EDN2, EED, EEF2K, EGR2, EIF1B, EIF2S3, EIF4E, ELF4, ENSA, EPB41L1, EPCAM, EPHA10, EPHA2, EPHA4, EPHB2, EPHX1, ERBB4, EREG, ERG, ERI2, ERN1, ESD, ETV6, EZH2, FADS3, FAIM, FAM76B, FASLG, FBXL5, FBXW11, FBXW2, FCER1A, FCN1, FES, FEV, FEZ1, FFAR3, FGFR1, FHIT, FKBP3, FOLR1, FOS, FOSB, FOXS1, FSCN1, FUS, FXYD7, FYN, GABBR1, GABRA3, GABRB1, GABRG1, GAD1, GALE, GALK1, GALNT4, GALNT6, GANAB, GAPDHS, GATAD2B, GCK, GDF2, GEM, GJB2, GK2, GLA, GLYCTK, GMEB1, GNAI1, GNAI3, GNG4, GP9, GPBAR1, GPC3, GPNMB, GPR141, GPR151, GPR155, GPR161, GPR162, GPR173, GPR18, GPR21, GPR25, GPR63, GPSM2, GPX2, GRHL3, GRPEL1, GSK3A, GTF2E2, GTF2H5, GTPBP3, H2AC17, H2AC20, H2AZ2, H2BC13, H3-3A, HABP2, HCAR1, HCAR3, HDAC8, HEBP1, HES1, HEXIM1, HIBADH, HINFP, HIPK3, HLA-C, HLA-DQB1, HLTF, HMGA1, HMGB1, HMGCL, HMGN4, HMGN5, HMOX1, HNMT, HNRNPDL, HNRNPK, HOXA11, HOXB2, HOXB7, HPD, HSBP1, HSD17B4, HSF2BP, HSPA1L, HSPB1, HSPB8, HSPBP1, HTR1B, HTR3A, HTRA3, IBSP, ICMT, ID1, ID3, IFIT3, IFITM2, IFNA17, IFNA2, IFNGR2, IGF1, IKBKG, IKZF2, IL10RB, IL17RB, IL6R, IL7, IMPDH2, INS, IPMK, ITGAX, ITK, ITM2A, JAZF1, JUP, KAT7, KBTBD7, KCNA3, KCNE1, KCNE5, KCNIP2, KCNIP3, KCNJ8, KCNQ2, KEAP1, KIF2A, KIT, KLF12, KLF4, KLHL13, KLK3, KLRC1, KRT10, KRT15, KRT16, KRT17, KRT23, KRT7, L3MBTL1, LARGE2, LCN2, LCP1, LEF1, LENG1, LENG8, LIG4, LILRB5, LPL, LRFN5, LRRN2, LTF, LUZP1, LYN, LYZ, LZTS3, MAFF, MAGEA3, MAGEA8, MAGEB4, MAGEC2, MAP1LC3A, MAP2K6, MAP2K7, MAP3K7, MAPK10, MAPK13, MAPK3, MAPK7, MATR3, MBNL1, MBP, MCHR1, MCM9, MECOM, MED4, MEF2C, MELK, MGAT1, MID1, MIER3, MIF, MINK1, MKRN2, MKRN3, MLH1, MLKL, MLST8, MMD, MMP2, MMP23B, MORF4L1, MRPL57, MSRB2, MSTN, MT1M, MTHFD2, MTMR9, MUC7, MX2, MYOC, NAGK, NDOR1, NDP, NDRG1, NDST2, NDUFB4, NEDD9, NEK11, NEK2, NEK6, NEUROD2, NEUROD6, NFATC4, NFIC, NFYA, NGEF, NIM1K, NIT1, NIT2, NLK, NME2, NME4, NOA1, NOP53, NPAS4, NPEPL1, NPM1, NPR1, NPY1R, NR3C1, NR5A1, NRSN1, NSG1, NTRK3, NUAK2, NUDT4, OAS1, OPRL1, OR2D3, OR6F1, OR8G5, ORC3, OSBPL2, OVOL2, OXCT1, OXCT2, P2RY14, P2RY2, PACSIN1, PACSIN2, PAGE1, PAGE4, PAK6, PARP1, PASK, PAX3, PCDHB15, PCGF2, PCSK2, PCSK5, PDCD10, PDCD6IP, PDE1B, PDGFRB, PDIA6, PDK4, PEX11A, PEX19, PEX2, PFDN4, PFKFB1, PFKFB4, PHB1, PHF21A, PHKG2, PI4KA, PILRA, PIP4K2B, PIP5K1B, PIWIL2, PKM, PKMYT1, PKN2, PLA2G4D, PLAC9, PLEKHA1, PLEKHB2, PLEKHF2, PLK3, PLPP2, PLTP, PMCH, PMFBP1, PNKP, PNPLA4, PODN, POLI, POMC, POU4F3, POU6F1, PPME1, PPP2CA, PPP6C, PRDM4, PRKAA2, PRKACA, PRKACG, PRKCE, PRL, PRNP, PRPH, PSMC1, PSME2, PSME3IP1, PTAFR, PTGFR, PTGS1, PTPRA, PTS, PVR, PYGB, RAB11B, RAB11FIP5, RAB29, RABL2B, RAC3, RAD23B, RAD51, RAD51B, RARG, RARRES2, RBBP9, RBFOX2, RBKS, RBM8A, RELT, RFC1, RFC4, RFK, RFPL3, RGS17, RHOBTB1, RHPN2, RICTOR, RIMS3, RIN1, RND2, RNF113B, RNF13, RNF144A, RNF182, RPL13, RPLP0, RPS11, RPS12, RPS20, RPS29, RPS3A, RPS4Y1, RPS6KA5, RPS6KA6, RPSA, RTP1, RTRAF, RUFY3, RUNX1T1, RUVBL1, SCARB1, SCGB1A1, SCGB3A1, SCO1, SCYL3, SDF2, SEMA3C, SERPINA5, SERPINE1, SESN1, SESN2, SET, SF3B4, SGCG, SGK3, SH3BP5, SIGIRR, SIGLEC9, SIK3, SIX4, SIX6, SLC16A5, SLC22A24, SLC31A2, SLC35B2, SLC40A1, SLC6A1, SLCO4A1, SMARCAD1, SMCP, SNRPD1, SNRPD2, SNX11, SOX4, SPANXA2, SPATA22, SPDEF, SPHK1, SPOCK2, SPP1, SQOR, SRSF1, SRSF3, STAM2, STAR, STAT3, STK10, STK24, STMN4, STT3A, STX6, SUPT3H, SUPT5H, SYNGR1, SYNGR2, SYNGR3, TARDBP, TASP1, TCEA1, TCEA2, TCEAL7, TCEAL8, TCF12, TCF7, TECR, TEX28, TEX44, TFDP1, TFDP3, TGFBR2, THY1, TJP2, TKTL1, TLK1, TMEM138, TMEM161B, TNFRSF11B, TNFSF10, TOB1, TOX2, TOX4, TP53, TP53I3, TP53TG3, TP63, TPM1, TRAK1, TRAPPC2, TRIM11, TRIM13, TRIM22, TRIM24, TRIM29, TRIM35, TRIM45, TRIM68, TRIM69, TRIM8, TSGA10, TSPAN14, TSSK2, TST, TTLL1, TUBA3C, TUBB2A, TUSC3, TWF1, TWIST1, TXN, TYK2, TYROBP, UBA3, UBE2B, UBE2U, UBP1, UCKL1, UGDH, ULK2, UNC119B, USO1, VAMP3, VDAC2, VEGFB, VKORC1, VSIG4, WDR45, WNT1, WWP1, ZBTB2, ZNF165, ZNF184, ZNF223, ZNF25, ZNF319, ZNF331, ZNF394, ZNF397, ZNF415, ZNF416, ZNF43, ZNF443, ZNF454, ZNF473, ZNF503, ZNF562, ZNF670, ZNF683, ZNF691, ZRANB2, ZSCAN12, ZSCAN18, ZSCAN26
